Paper: PMC7384676
Gene lists read by software from the paper's tables and supplementary files (Rummagene). Names were converted to human gene symbols, whatever the organism studied; row order is not kept.

Column: pgen.1008922.s002.tsv--ensembl_gene_id
Caption: Supplementary dataset.List of 1,912 genes intolerant to loss-of-function mutations.(TSV)  Click here for additional data file
Genes (1900): AAK1, ABCB7, ABCD1, ABCE1, ABHD13, ABHD17A, ABTB3, ACAN, ACE2, ACIN1, ACOT7, ACTA2, ACTN2, ACTR1A, ACTR2, ACTR3, ACTR3B, ACVR1B, ACVR2A, ADAM17, ADAMTS6, ADARB1, ADCY2, ADCY5, ADD3, ADRM1, AEBP2, AFF1, AFF2, AFF3, AFF4, AFTPH, AGAP3, AGO1, AGO4, AGPAT3, AGPS, AHCYL1, AHCYL2, AHDC1, AHR, AIFM1, AIP, AJAP1, AKAP11, AKAP6, AKAP8, AKIRIN2, AKT2, AKT3, ALAS2, ALG13, ALYREF, AMBRA1, AMD1, AMER1, AMIGO1, AMMECR1L, AMOT, ANAPC2, ANGPT1, ANKHD1, ANKRD13C, ANKRD13D, ANKRD17, ANKRD28, ANKRD52, ANO1, ANO8, ANP32A, ANP32B, ANTXR1, AP1B1, AP2A1, AP2S1, APBB1, APBB1IP, APC, APEX2, APLP1, APP, AR, ARAF, ARF4, ARFGEF1, ARFGEF2, ARHGAP21, ARHGAP25, ARHGAP29, ARHGAP30, ARHGAP32, ARHGAP35, ARHGAP4, ARHGAP5, ARHGAP6, ARHGEF11, ARHGEF12, ARHGEF6, ARHGEF9, ARID1A, ARID1B, ARID2, ARID3A, ARID4A, ARID4B, ARID5B, ARIH1, ARL8A, ARMC5, ARMC8, ARMCX4, ARNT2, ARPC4-TTLL3, ARRB1, ARRDC3, ARX, ASAP2, ASH2L, ASIC1, ASIC2, ASTN1, ATAD5, ATF2, ATG4A, ATG4B, ATG5, ATN1, ATOH8, ATP1A1, ATP1A3, ATP1B1, ATP2B2, ATP2B3, ATP2C1, ATP6V0B, ATP6V0D1, ATP9A, ATRN, ATXN1, ATXN1L, ATXN2, ATXN2L, ATXN7, ATXN7L1, ATXN7L2, AZIN1, B3GALT2, B4GALT5, BACE1, BACH2, BAHD1, BANP, BAZ1A, BAZ1B, BCL11A, BCL11B, BCL3, BCORL1, BEGAIN, BEND3, BEND4, BHLHE40, BHLHE41, BIN1, BMP2, BMPR1B, BMPR2, BNC1, BNC2, BRAF, BRD2, BRINP1, BRINP2, BRPF1, BRPF3, BRS3, BRSK2, BRWD1, BRWD3, BSN, BTAF1, BTBD7, BTK, BZW1, C6orf62, CACNA1A, CACNA1E, CACNA1I, CACNA2D2, CACNB1, CACNG2, CACNG3, CACNG8, CACTIN, CACUL1, CADM2, CADM3, CADM4, CADPS, CALD1, CALM2, CALR, CAMK1D, CAMK2B, CAMKV, CAMSAP1, CAMSAP3, CAND1, CAPZA1, CARD11, CASK, CASKIN1, CBLL1, CBX1, CBX2, CBX6, CCAR1, CCDC22, CCDC88A, CCNA2, CCNC, CCNE1, CCNJ, CCNK, CCNL1, CCT2, CCT4, CCT5, CCT6A, CCT7, CDC14B, CDC16, CDC27, CDC37L1, CDC40, CDC42BPA, CDC42BPB, CDC5L, CDC73, CDH11, CDH6, CDK1, CDK12, CDK13, CDK16, CDK19, CDK6, CDKL5, CDYL, CELF2, CELF3, CELF4, CELF5, CELSR1, CELSR2, CELSR3, CENPB, CEP170B, CEPT1, CHD1, CHD2, CHD3, CHD4, CHD6, CHD8, CHD9, CHERP, CHM, CHMP4B, CHMP6, CHMP7, CHRM1, CHRM4, CHSY1, CHTOP, CHUK, CIC, CIT, CKAP5, CLASRP, CLCF1, CLDN5, CLDND1, CLIP1, CLIP3, CLK2, CLOCK, CLSTN1, CMIP, CNIH2, CNKSR2, CNN3, CNNM2, CNOT1, CNOT10, CNOT2, CNOT4, CNOT6L, CNOT7, CNTFR, CNTNAP5, COG3, COL11A1, COL1A2, COL2A1, COL4A1, COL5A2, COL6A1, COLEC12, COPA, COPB2, COPE, COPS2, COPS3, COPS4, COPS5, CPEB3, CPSF7, CREBBP, CREBRF, CRMP1, CRTC1, CRTC2, CSDE1, CSE1L, CSF1, CSMD1, CSMD3, CSNK1A1, CSNK1D, CSNK1E, CSNK1G1, CSNK1G3, CSNK2A2, CSNK2B, CSTF2, CSTF3, CTBP1, CTBP2, CTCF, CTDNEP1, CTNNA1, CTNNB1, CTNND1, CTNND2, CTR9, CUL1, CUL2, CUL4A, CUL4B, CUL9, CUX1, CXXC1, CYBB, CYLC1, CYP26B1, CYP46A1, CYTH1, DAAM2, DAG1, DAGLA, DAPK1, DAZAP1, DBF4, DBNL, DCAF12L1, DCAF5, DCHS1, DCLK1, DCLK2, DCUN1D5, DCX, DDI2, DDX17, DDX21, DDX24, DDX39B, DDX42, DDX46, DDX6, DEDD, DEF6, DENND1A, DENND4A, DENND5B, DGKB, DHX15, DHX30, DHX36, DHX37, DHX9, DIAPH2, DICER1, DIDO1, DIP2B, DKC1, DLC1, DLG1, DLG2, DLG3, DLG5, DLGAP1, DLGAP2, DLGAP3, DLGAP4, DLL1, DLL4, DLX1, DMD, DMRTA2, DMTN, DMXL1, DMXL2, DNAJB14, DNAJC11, DNAJC13, DNAJC5, DNAJC6, DNM1, DOCK10, DOCK3, DOCK4, DPYSL2, DR1, DRD1, DSCAM, DSCAML1, DSP, DYNC1H1, DYNC1LI1, DYRK1A, E2F1, EBF1, EBP, EDNRA, EEF1A2, EEF1G, EFHC2, EFNA5, EFNB1, EFNB2, EGLN1, EGR3, EHF, EHMT1, EIF1AX, EIF2B4, EIF2S1, EIF2S2, EIF3A, EIF3B, EIF3D, EIF3F, EIF3I, EIF4A1, EIF4A3, EIF4B, EIF4E, EIF4ENIF1, EIF4G1, EIF4G2, EIF4G3, EIF4H, EIF5B, ELAVL1, ELAVL2, ELAVL4, ELF2, ELFN2, ELL, ELOVL5, EMD, EMX2, EN1, ENAH, ENG, EOMES, EP300, EP400, EPB41L4B, EPC1, EPC2, EPHA4, EPHA7, EPHB2, ERBB4, ERC2, ERCC6L, ERP44, ESCO1, ESR1, ESRRB, ESRRG, ETS2, ETV3, ETV5, EVL, EWSR1, EXOC3, EXOC8, EYA1, EYA3, EZH2, F9, FADS1, FAF1, FAM131B, FAM169A, FAM193A, FAM50A, FANCB, FAR1, FASN, FAT4, FBL, FBLN5, FBN2, FBXL16, FBXL17, FBXL20, FBXO11, FBXO21, FBXO22, FBXO3, FBXO32, FBXO38, FBXO41, FBXO5, FBXW2, FCHO1, FCHO2, FEZF1, FEZF2, FGD1, FGD5, FGF13, FGF17, FGF9, FGFR2, FHIP1B, FHL1, FJX1, FKBP8, FLI1, FLNC, FLT3LG, FMNL2, FNBP1, FNDC3A, FNIP1, FNIP2, FNTA, FOSB, FOSL2, FOXB1, FOXC1, FOXF1, FOXG1, FOXJ1, FOXJ2, FOXJ3, FOXN1, FOXO1, FOXO3, FOXP1, FOXP3, FRMPD4, FRS2, FRY, FRYL, FST, FTSJ1, FUBP1, FUS, FXR2, FYN, FZD4, FZD5, FZR1, G6PD, GABBR2, GABPA, GABRA2, GABRA4, GABRA5, GABRB1, GABRB2, GABRB3, GABRD, GABRG2, GANAB, GAPVD1, GAS7, GATA1, GATA6, GATAD2A, GATAD2B, GCLM, GCM1, GDA, GDF11, GDF6, GDI1, GEMIN8, GET3, GFPT1, GID8, GIT1, GIT2, GJC1, GLA, GLI2, GLI3, GLRA2, GLUL, GLYR1, GMDS, GMEB1, GMEB2, GMPS, GNA11, GNA12, GNAI2, GNAS, GNAZ, GNB1, GNB2, GNL1, GNL3L, GOLGA2, GON4L, GPC3, GPKOW, GPM6A, GPR137, GPR143, GPRASP2, GPRIN1, GRAMD1B, GRAMD4, GRB2, GRIA1, GRIA3, GRID1, GRIK3, GRIK5, GRIN1, GRIN2A, GRIN2B, GRIN2D, GRIPAP1, GRM5, GRM7, GSK3A, GSK3B, GSPT1, GSPT2, GTF2A1, GTF2H1, GTPBP4, GUCY1A2, HAPSTR1, HAS2, HCFC1, HCN1, HCN4, HDAC1, HDAC6, HDAC7, HDAC9, HEATR1, HECW1, HERC4, HEXIM1, HGF, HIC2, HIRA, HIVEP2, HMBOX1, HMGXB3, HMX3, HNF4A, HNRNPA0, HNRNPA2B1, HNRNPA3, HNRNPD, HNRNPF, HNRNPH1, HNRNPH2, HNRNPM, HNRNPR, HNRNPU, HNRNPUL1, HNRNPUL2, HOMER1, HOXA13, HOXC13, HPRT1, HS6ST1, HS6ST3, HSF2, HSF5, HSP90AA1, HSP90AB1, HSPA4, HSPA8, HSPE1-MOB4, HSPH1, HTATSF1, IDS, IGBP1, IGF2BP1, IGF2BP3, IGSF1, IKZF1, IKZF2, IKZF3, IL13RA1, IL15, IL1RAPL1, IL1RAPL2, IL21R, IL6ST, INHBA, INHBB, INO80, INO80D, INPP4A, INTS6, IPMK, IPO13, IPO5, IPPK, IQSEC1, IQSEC2, IRF2BP1, IRF2BP2, IRF2BPL, IRF6, IRS2, ISY1-RAB43, ITCH, ITGB8, ITPK1, ITPKB, ITPR1, IWS1, JAG1, JAG2, JAK1, JAKMIP1, JAKMIP2, JAKMIP3, JARID2, JMJD1C, JMJD6, JMY, JPH3, KANSL1, KANSL1L, KANSL3, KAT2B, KAT6A, KAT6B, KAT7, KBTBD6, KCNA4, KCNAB2, KCNB1, KCNB2, KCNC1, KCND3, KCNH3, KCNH4, KCNJ3, KCNJ4, KCNK12, KCNK9, KCNMA1, KCNMB4, KCNN2, KCNQ2, KCNV1, KCTD16, KDM1A, KDM2A, KDM2B, KDM3A, KDM3B, KDM4A, KDM5A, KDM5C, KDM5D, KDM6A, KDR, KHDRBS1, KHSRP, KIAA1217, KIAA1549, KIAA1549L, KIDINS220, KIF11, KIF13A, KIF1A, KIF23, KIF26B, KIF2A, KIF3C, KIF4A, KIF5A, KIF5B, KIRREL3, KIT, KLF12, KLF6, KLHDC3, KLHL15, KLHL2, KLHL29, KMT2A, KMT2B, KMT2E, KPNA4, KPNA6, KPNB1, L1CAM, L3MBTL3, LAMP1, LAPTM5, LARP1, LARP4B, LATS1, LATS2, LCK, LDB1, LDB2, LEF1, LEMD3, LGI1, LHX5, LIMCH1, LIMD1, LIMK1, LIN52, LIN54, LIN9, LMNA, LMNB2, LMTK2, LMTK3, LMX1A, LMX1B, LNPEP, LONP1, LOX, LPCAT3, LPGAT1, LRCH2, LRFN1, LRFN3, LRP2, LRP6, LRRC1, LRRC41, LRRC7, LRRC8A, LRRN1, LRRTM3, LSAMP, LSM12, LUC7L3, LYN, LZTS1, MACROH2A2, MAFB, MAGED1, MAGED2, MAGEE1, MAGI2, MAK16, MAML1, MAML2, MAML3, MAMLD1, MAN1A2, MAOA, MAOB, MAP1A, MAP2K1, MAP2K4, MAP2K6, MAP2K7, MAP3K1, MAP3K2, MAP3K3, MAP3K7, MAP3K8, MAP4K4, MAPK1, MAPK10, MAPK6, MAPK8IP1, MAPK8IP3, MAPKAPK2, MAPRE1, MAPRE2, MAPT, MARCHF5, MARCHF6, MARCHF7, MARK1, MAST1, MAST3, MAT2A, MATR3, MAU2, MBD1, MBD5, MBNL3, MBTD1, MBTPS2, MCF2, MCL1, MCM6, MCMBP, MED1, MED12, MED13, MED14, MED15, MED19, MEF2C, MEGF10, MEIS1, MEIS2, MEOX2, MEPCE, MEX3A, MEX3D, MFN2, MGA, MGAT5, MICAL3, MID1, MIDEAS, MIER2, MITF, MLEC, MLLT1, MLLT10, MLLT3, MN1, MOB4, MORC2, MORC3, MORF4L1, MOSPD1, MPHOSPH10, MPRIP, MRGBP, MRTO4, MSH2, MSI1, MSI2, MTA2, MTCH1, MTCL2, MTCL3, MTF1, MTF2, MTM1, MTMR1, MTMR12, MTMR3, MTMR4, MTSS1, MTUS2, MUC5B, MXD4, MYB, MYBL1, MYC, MYH10, MYH11, MYH14, MYO18A, MYOCD, MYRF, MYT1, MYT1L, NAA30, NAA35, NACA, NALF1, NAP1L1, NASP, NAV1, NAV2, NAV3, NBEA, NCBP1, NCKAP1, NCKAP1L, NCOA1, NCOA6, NCOR2, NCSTN, NDC1, NDFIP1, NDST1, NEGR1, NEO1, NEURL4, NEUROD2, NF2, NFASC, NFAT5, NFATC1, NFATC2, NFATC3, NFE2L1, NFIX, NFKB1, NFKBIA, NFKBIB, NHS, NISCH, NKAP, NKD1, NKRF, NKX2-3, NLGN2, NLGN3, NLGN4X, NMNAT2, NMT1, NOL4, NOL6, NONO, NOTCH1, NOTCH3, NPAS1, NPAS2, NPAS4, NPEPPS, NR0B1, NR2F1, NR4A2, NR4A3, NR6A1, NRBP1, NRF1, NRG1, NRG2, NRXN3, NSDHL, NTN1, NTN4, NTNG2, NTRK2, NUCKS1, NUP153, NUP188, NUP205, NUS1, NUTF2, NXN, NXPH2, NYAP1, OCRL, OGDH, OMG, ONECUT2, OPHN1, OSBP, OSBPL11, OSBPL1A, OSBPL6, OTP, OTUB1, OTUD4, OTUD5, OTX2, OXR1, OXSR1, P4HA1, PABPC1, PACSIN1, PAK3, PAN2, PAN3, PANK4, PAPOLG, PARD3, PARP6, PARVA, PASD1, PATL1, PATZ1, PAX2, PAX8, PAXBP1, PAXIP1, PBX1, PBX2, PBX3, PCBP1, PCBP2, PCDH1, PCDH17, PCDH19, PCDHAC2, PCDHGC4, PCGF1, PCGF3, PCGF5, PCIF1, PCLO, PCMT1, PCNA, PCSK2, PDCD10, PDE10A, PDE2A, PDE4A, PDE4B, PDE4D, PDGFC, PDHA1, PDIA3, PDS5A, PDZD4, PDZD8, PDZRN3, PGD, PHACTR3, PHC1, PHC3, PHEX, PHF1, PHF12, PHF13, PHF21B, PHF23, PHF3, PHF6, PHIP, PHLPP1, PI4KB, PIAS1, PIAS4, PIK3AP1, PIK3R1, PIM3, PIP5K1C, PITPNB, PITPNM2, PKD1, PKN2, PKNOX1, PLAG1, PLAGL1, PLAGL2, PLCL2, PLEKHA5, PLK2, PLRG1, PLS3, PLXNA1, PLXNA4, PLXNB2, PMEPA1, PML, PNISR, PODXL2, POLA1, POLR1A, POLR1B, POMP, PORCN, POU3F2, POU4F3, POU5F1, PPARD, PPAT, PPEF1, PPFIA3, PPIE, PPIG, PPM1E, PPM1G, PPP1CB, PPP1CC, PPP1R10, PPP1R16B, PPP1R7, PPP2R2C, PPP2R5D, PPP2R5E, PPP3CA, PPP3CB, PPP4C, PPP5C, PPP6R3, PPRC1, PPTC7, PRCC, PRDM12, PRDM16, PREX1, PRICKLE1, PRKAB2, PRKAG2, PRKAR1A, PRKAR2B, PRKCG, PRKD2, PRKG1, PRLR, PRMT1, PRMT8, PRP4K, PRPF3, PRPF31, PRPF4, PRPF8, PRPS1, PRR12, PRR14L, PRRC2A, PRRC2C, PSAP, PSD, PSMA3, PSMA5, PSMA6, PSMA7, PSMB1, PSMB2, PSMC2, PSMC3, PSMC5, PSMC6, PSMD1, PSMD12, PSMD13, PSMD2, PSMD3, PSME3, PSME4, PSPC1, PTBP1, PTBP2, PTCH1, PTGER4, PTGES3, PTGS2, PTK2, PTK2B, PTP4A2, PTPN12, PTPN4, PTPRD, PTPRF, PTPRS, PTPRT, PTPRZ1, PUF60, PUM1, PUM2, PURA, PWWP2B, PYGO1, PYGO2, R3HDM2, RAB10, RAB11A, RAB11FIP3, RAB14, RAB1B, RAB2A, RAB30, RAB6B, RAB8A, RABGAP1L, RAC2, RAD54L2, RAE1, RAI14, RALGAPB, RALGPS1, RAN, RANBP10, RANBP2, RANBP9, RAP1GAP2, RAPGEF4, RAPGEF6, RAPH1, RARB, RASA1, RASAL2, RASGEF1A, RASGRF1, RASGRP1, RASGRP2, RB1, RB1CC1, RBBP4, RBBP5, RBBP6, RBFOX1, RBFOX2, RBFOX3, RBL2, RBM10, RBM15, RBM17, RBM20, RBM22, RBM25, RBM26, RBM27, RBM33, RBM39, RBM42, RBM46, RBM5, RBM6, RBPJ, RBX1, RC3H1, RC3H2, RCC2, RCOR1, RDX, REL, REST, RET, REV3L, REXO1, RFX3, RGL1, RGS19, RGS7BP, RIBC1, RICTOR, RIF1, RLF, RLIM, RMND5A, RNF111, RNF145, RNF17, RNF19B, RNF2, RNF220, RNF38, RNF41, RNF44, RNGTT, ROBO2, ROR1, RORB, RORC, RP2, RPL13, RPL18, RPL18A, RPL21, RPL34, RPL35A, RPL5, RPN1, RPRD2, RPS10, RPS10-NUDT3, RPS14, RPS3A, RPS5, RPS6, RPS6KA3, RPS6KA4, RPS6KA5, RPS6KA6, RPS7, RPS8, RRAGC, RRAGD, RRM1, RS1, RTF1, RTN1, RTN4RL1, RUFY3, RUNDC3A, RUNDC3B, RUNX1T1, RUNX2, RUSC2, RUVBL2, RXRA, RXRB, RYR2, SAFB, SALL1, SALL3, SALL4, SAMD4A, SARNP, SARS1, SART1, SATB2, SBNO1, SCAF11, SCAF4, SCAF8, SCAI, SCARF2, SCD, SCFD1, SCHIP1, SCN1A, SCN3A, SCN8A, SCRT2, SCUBE3, SEC14L1, SEC24B, SEC24C, SEC62, SEMA3F, SEMA4C, SENP2, SEPHS1, SEPTIN5, SEPTIN6, SERBP1, SERPINC1, SESTD1, SETD1A, SETD1B, SETD2, SETDB1, SF3A3, SF3B2, SFMBT2, SFPQ, SFSWAP, SGIP1, SGTA, SH3GLB1, SH3KBP1, SH3PXD2A, SHANK1, SHB, SHE, SHOC2, SHROOM4, SIK1, SIK2, SIK3, SIM1, SIN3B, SIPA1L2, SIRPA, SIX2, SIX3, SIX4, SKI, SKIC8, SKIDA1, SKP2, SLA, SLAIN2, SLC12A2, SLC17A7, SLC25A14, SLC25A5, SLC29A1, SLC30A1, SLC32A1, SLC35F1, SLC38A1, SLC38A2, SLC38A5, SLC39A10, SLC44A1, SLC4A7, SLC4A8, SLC6A1, SLC6A3, SLC6A6, SLC7A3, SLC8A1, SLC9A3, SLC9A6, SLC9A7, SLIT1, SLITRK1, SLMAP, SMAD1, SMAD2, SMAD3, SMARCA1, SMARCA5, SMARCAD1, SMARCB1, SMARCC1, SMARCC2, SMC1A, SMC3, SMG7, SMS, SMU1, SMURF1, SNPH, SNRK, SNRNP200, SNRPE, SNW1, SNX18, SNX2, SNX27, SNX33, SOBP, SOCS6, SON, SORT1, SOS2, SOX10, SOX4, SOX5, SOX9, SP2, SP3, SP8, SP9, SPAG9, SPAST, SPATS2, SPCS2, SPDEF, SPEN, SPHKAP, SPIN1, SPRTN, SPRY2, SPTAN1, SPTB, SPTBN1, SPTBN4, SPTLC2, SPTY2D1, SQLE, SRC, SRF, SRGAP1, SRGAP3, SRP54, SRP68, SRPK2, SRRM1, SRRM2, SRSF3, SSBP2, SSBP3, SSH2, ST13, ST3GAL2, ST7, STAG1, STARD7, STAT1, STAT3, STAT5A, STAU2, STEEP1, STIM2, STIP1, STK39, STK40, STMN2, STT3B, STX12, STX1A, STXBP1, SUCO, SUFU, SUGP2, SUZ12, SVEP1, SYAP1, SYCP1, SYCP2, SYK, SYMPK, SYN1, SYNCRIP, SYNGAP1, SYNJ1, SYNPO, SYT13, SYT14, SYT2, SYVN1, TAF1, TAF12, TAF1L, TAF3, TAF4, TAF5, TAF5L, TAF7L, TANC2, TAOK2, TASOR, TBC1D10B, TBC1D20, TBL1X, TBL1XR1, TBX2, TBX20, TBX21, TBX22, TBX3, TBX5, TCERG1, TCF20, TCF7, TCF7L2, TCFL5, TCOF1, TCP1, TDRD1, TDRD5, TEAD1, TEK, TENM1, TENM4, TERT, TESK1, TET1, TET3, TEX10, TEX11, TFAP2B, TFAP2D, TFCP2L1, TFDP1, TFDP2, TFE3, TGFB2, TGFB3, THOC2, THSD7A, TIAL1, TIAM1, TIPARP, TIPRL, TLE5, TLK1, TLN1, TLN2, TLR7, TM9SF2, TM9SF3, TM9SF4, TMEM108, TMEM132B, TMEM132D, TMEM164, TMEM201, TMEM204, TNFRSF1A, TNFSF8, TNIK, TNPO1, TNPO2, TNRC6A, TNRC6B, TNRC6C, TNS3, TOB1, TOMM40, TOP1, TOPAZ1, TOPBP1, TOPORS, TOX, TP63, TP73, TPP2, TPX2, TRA2B, TRAF2, TRAF6, TRAM1, TRAM2, TRAPPC10, TRAPPC8, TRERF1, TRIB2, TRIM24, TRIM3, TRIM33, TRIM39, TRIM41, TRIM46, TRIM67, TRIM71, TRIM9, TRIO, TRIP12, TRPC5, TRPS1, TRRAP, TSC1, TSC2, TSHZ1, TSHZ2, TSLIG1, TTBK1, TTBK2, TTYH1, TUBB, TUBB2A, TUBB2B, TULP4, TWF2, TXLNA, TXLNG, TYW1, U2AF1, U2AF2, UBAP1, UBAP2L, UBE2D2, UBE2E2, UBE2K, UBE2Q1, UBE2R2, UBE2W, UBN2, UBQLN4, UBR2, UBR3, UBR4, UBR5, UBTF, UBXN7, UGCG, UNC13A, UNC5A, UNC79, UNK, UPF1, UPF2, UPF3B, USP10, USP11, USP12, USP15, USP24, USP34, USP37, USP42, USP46, USP9X, UTP14A, UTP15, VAV1, VCAN, VCP, VCPIP1, VDAC1, VDAC3, VEZF1, VPS26B, VPS35, VPS4A, VPS54, VWC2, WAS, WDFY3, WDR1, WDR13, WDR18, WDR26, WDR33, WDR43, WDR44, WDR45, WDR48, WDTC1, WEE1, WIZ, WNT5A, WT1, WTAP, WWC3, XAB2, XIAP, XK, XKR4, XKR6, XKR7, XPO4, XPO5, XPO6, XPO7, XPR1, XRCC6, XRN1, XYLT1, YAP1, YBX2, YEATS2, YPEL2, YTHDC1, YTHDC2, YTHDF1, YTHDF2, YWHAG, YY1, ZBTB10, ZBTB12, ZBTB18, ZBTB2, ZBTB33, ZBTB34, ZBTB35, ZBTB38, ZBTB4, ZBTB44, ZBTB47, ZBTB7A, ZC3H11A, ZC3H12B, ZC3H12C, ZC3H18, ZC3H4, ZC3H7B, ZCCHC14, ZCCHC24, ZDHHC14, ZEB1, ZEB2, ZFAND3, ZFC3H1, ZFHX3, ZFP36L2, ZFP91, ZFPM2, ZFR, ZFX, ZFYVE9, ZIC2, ZIC3, ZMYM2, ZMYM3, ZMYM4, ZMYND11, ZMYND19, ZMYND8, ZNF146, ZNF182, ZNF280C, ZNF281, ZNF296, ZNF362, ZNF367, ZNF407, ZNF423, ZNF445, ZNF462, ZNF496, ZNF503, ZNF512B, ZNF521, ZNF592, ZNF608, ZNF628, ZNF629, ZNF638, ZNF644, ZNF652, ZNF654, ZNF704, ZNF711, ZNF777, ZNF827, ZNFX1, ZNRF3, ZRANB1, ZRANB2, ZSWIM6, ZSWIM8, ZXDB, ZYG11B
